Paper: PMC3044104
Gene lists read by software from the paper's tables and supplementary files (Rummagene). Names were converted to human gene symbols, whatever the organism studied; row order is not kept.

Column: 2045-824X-3-5.nxml--Unnamed_0
Caption: passages. At first, we analyzed the presence of stem cell markers such as CD34, Stro-**1**  Phenotypic characterization of human AD-MSCs and HNDFsStem cell markersStro-1CD146CD133CD34CD117ALDHMesenchymal markersCD105CD90CD44CD29AM markersCD166CD106CD54CD56CD49dEndothelial markersCD31vWfImmunological markersCD40CD80CD86CD45HLA-IIHLA-I
Genes (16): ALCAM CD34 CD40 CD44 CD80 CD86 ICAM1 ITGB1 KIT MCAM NCAM1 PECAM1 PROM1 PTPRC THY1 VCAM1
